Paper: PMC6423323
Source: Rummagene, which extracts columns of genes from supplementary tables. Genes are given as human symbols even where the study used another organism, and not in the table's order.

Column: 41598_2019_40857_MOESM1_ESM.docx-1-Gene_Name
Caption: or UICC IV and accordingly overall poor outcome with 5-year survival of 25.3% (Fig. **S1**)  Supplemental Material
Genes (54): OASL, USP18, HFE, TRIM14, ADAR, IFI16, IFI44, LAP3, HES1, SAMHD1, IFIT5, DDX60L, SPATS2L, TAP1, HLA-E, IFI44L, DDX60, IFIT1, PSMB8, H2BC26, MT2A, HLA-B, LY6E, IFI27, AREG, BST2, IRF9, OAS2, PNPT1, HLA-A, IFITM2, STAT1, IFI6, HLA-C, PSMB9, EIF2AK2, UBE2L6, IFI35, XAF1, OAS3, PLSCR1, B2M, RIGI, MX2, MX1, PARP12, OAS1, PARP9, ISG15, DTX3L, MYEOV, PARP14, IFITM1, LAMP3

Column: 41598_2019_40857_MOESM1_ESM.docx-2-Gene_Name
Caption: or UICC IV and accordingly overall poor outcome with 5-year survival of 25.3% (Fig. **S1**)  Supplemental Material
Genes (29): MVP, ACO1, ANXA9, GNS, ITGB4, MUC5B, PTPRS, IMPDH2, CRIP1, CHD3, TSPAN1, PTPRF, SPRING1, ACO2, SIAE, IMPA2, ARPC1B, EEF2, AHNAK2, AHNAK, ALOX5, PLEC, RPS8, ERBB3, ANXA4, CACNG4, CMTM4, SULT2B1, RPL12
